Paper: PMC10172764 (part 7 of 7)
Gene lists read by software from the paper's tables and supplementary files (Rummagene). Names were converted to human gene symbols, whatever the organism studied; row order is not kept.

Column: LSA-2023-01962_TableS1.xlsx-ZDNABERT_ССRE_gnomAD-pLOF_eQTL-gene_ids; LSA-2023-01962_TableS1.xlsx-ZDNABERT_ССRE_gnomAD-pLOF_eQTL-gene_symbols
Genes (15): MMAB CHADL KRI1 LAMA5 CUL7 IFRD2 PPA2 RPL3L SLC39A4 TPI1 GIGYF1 KLHL35 DRC8 ANKRD24 ZFYVE19

Column: LSA-2023-01962_TableS1.xlsx-ZDNABERT_ССRE_gnomAD-pLOF_eQTL-gene_name
Genes (14): CHAF1A IFRD2 ZFYVE19 CUL7 GIGYF1 KRI1 MMAB GNAI2 CAMKV LAMA5 PPA2 TPI1 SLC39A4 CHADL

Column: LSA-2023-01962_TableS1.xlsx-ZDNABERT_ССRE_gnomAD_pLOF_sQTL-gene_ids; LSA-2023-01962_TableS1.xlsx-ZDNABERT_ССRE_gnomAD_pLOF_sQTL-gene_symbols
Genes (8): SLC39A4 CHADL ZFYVE19 LMTK1 DRC8 CUL7 KRI1 TPI1

Column: LSA-2023-01962_TableS1.xlsx-ZDNABERT_ССRE_gnomAD_pLOF_sQTL-gene_name
Genes (8): C1R VPS28 RPTOR ZFYVE19 KRI1 GNMT POLR3H DRC8

Column: LSA-2023-01962_TableS1.xlsx-ZDNABERT_ССRE_gnomAD-pLOF_edQTL-gene_ids; LSA-2023-01962_TableS1.xlsx-ZDNABERT_ССRE_gnomAD-pLOF_edQTL-gene_symbols
Genes (10): SLC39A4 LMTK1 RRM2 GIGYF1 DRC8 KRI1 TPI1 ANKRD24 IFRD2 CHADL

Column: LSA-2023-01962_TableS1.xlsx-ZDNABERT_ССRE_gnomadLOF-gene_id; LSA-2023-01962_TableS1.xlsx-ZDNABERT_ССRE_gnomadLOF-gene_symbol
Genes (15): PRELID3A RSRP1 CD1D HLA-B METTL27 ADGRD2 HLA-DRB5 HLA-DQB1 HS3ST6 OTOP1 CIMIP2C NTN3 LRRC26 SDCBP2 KLHL35

Column: LSA-2023-01962_TableS1.xlsx-Experimental_ССRE_GWAS-Unnamed_8
Genes (115): RASAL3 PIK3CD RCN1 CPXM1 RMC1 ARID3A PAX7 GCK TNFSF14 PLXNC1 PEPD COL27A1 BAG6 RREB1 CAPN2 RRAS2 TRAF3 MPRIP BMP4 SLC25A37 VEGFA BMF KLRK1 PIGQ CABLES1 OXSR1 ILRUN ALPK3 NKX2-3 CHADL PKD1 ZNF710 JAZF1 ACE MCC ZFP36L1 CHRNA2 TBX15 BCAS1 PITPNM2 IFRD2 HEY2 CHST12 TTC13 EP400 BMAL1 AXIN1 CCL25 GPR35 ICAM5 HSPA12A MPHOSPH9 ZHX3 HLA-A RP1L1 PHF21A NR1H3 DNAAF1 BRD3 QSER1 IL2RA SPSB1 NDUFA11 CTU2 ADAM19 CLYBL MGMT HABP4 CEBPE PLCG2 GJD3 CDKN1A PLEC BCL3 KCNH2 VHL PAX2 CD247 HMGA1 PDCD5 FLT3LG BMP3 SLF2 H1-3 DRD2 ADCY5 EXOC3L4 ANK1 MNX1 SBNO2 ZFPM1 GGT1 TNC OPRL1 SMYD3 PCSK9 CCND3 B4GALNT3 HLA-B DUSP1 CDX1 KCNQ1 LRRC74A PGAP3 PRKAR1B SRP14 C11orf21 ZNF507 PKP2 ARHGEF25 MC1R WNT1 ERICH1 SMAD1 D2HGDH

Column: LSA-2023-01962_TableS1.xlsx-Experimental_ССRE_GWAS-Unnamed_9; LSA-2023-01962_TableS1.xlsx-Experimental_ССRE_GWAS-Unnamed_12
Genes (152): SSBP4 ATG101 TUBB3 KCNH2 BMAL1 CD247 MAD1L1 OXSR1 SLC37A4 JAZF1 RREB1 CHADL NKAIN1 SLC25A37 DPF1 PLEC DOCK6 BRD3 PKD1 EXOC3L4 PIGQ EMP2 SH3PXD2A CAPN2 PGAP3 ZFP36L1 ACSF3 RP1L1 GGT1 PAX7 CHRNA2 LOXL1 FBLN5 GATA3 CAMK2B PCSK9 CDKN1A SBNO2 HSPA12A RMC1 TEKT5 CABP1 CHST12 TPCN2 CISD2 DNAAF1 MED24 PDE9A NCOA7 PLCG2 PBX1 HOOK2 PTPN1 CDX1 SMAD1 HHEX RAP1GAP TTC13 PLXNC1 AP3D1 ADCY5 GJD3 GPR35 SMYD3 CROCC2 CPXM1 ARID3A MCC BCL3 PKNOX2 FIBIN NXPH4 MAPK1 PHF21A DPY19L3 OPRL1 TBX15 H2BC7 COLEC11 SRP14 C11orf21 WNT1 CLYBL ZHX3 SHBG ERICH1 MXI1 BMP3 NDUFA11 IER2 WDR90 CHLSN CELF4 TRIM66 NR1H3 CTU2 COL27A1 MGMT PSTPIP1 CABLES1 LAMA5 STAB1 ACE CCND3 PKDCC TBX21 HOXC4 HMGA1 ABCB9 ILRUN ADGRB1 PITPNM2 COL16A1 IFRD2 BMP4 KLC1 ALPK3 SYNGAP1 SACK1C NOXO1 MC1R PRKAR1B MARK3 AXIN1 ADAM19 RASAL3 TBKBP1 BCAM GIGYF2 CCBE1 CCL25 GSTM5 CCND1 LCAT GDF7 PEPD B4GALNT3 ALX1 FLT3LG INSR MPRIP PLCG1 TNFSF14 BICC1 FGF11 CSGALNACT1 ZFPM1 AXIN2 TEAD1 VHL ANXA5 D2HGDH

Column: LSA-2023-01962_TableS1.xlsx-Experimental_ССRE_GWAS-Unnamed_10
Genes (43): TMEM201 CEBPE NUDT14 S1PR4 MYEOV CYP26C1 PAX2 ICAM4 NKX6-3 TACC3 ZNF367 CALR DTX3 C4orf36 E2F2 DRD2 PUS1 BMF RFX3 TRAF3 OSER1 DPY19L3 AP5S1 COMP SPATS2 TEF ARPIN MAP2K3 NEURL1B H6PD NCOR2 NDN ZNF423 EPC1 FADS3 PCBD1 NUCKS1 HS3ST6 TRIP13 TIMP2 VEGFA PPIF RRAS2

Column: LSA-2023-01962_TableS1.xlsx-Experimental_ССRE_GWAS-Unnamed_11
Genes (45): SPSB1 LGALS3BP AMN SLC7A8 ARHGEF25 DLK1 MAVS PIK3CD AFF1 PDCD5 BUB1B NCLN RAB29 RBM17 LEP ICAM5 KCNH3 RCN1 FGFR3 HEY2 BRF1 TM2D1 EP400 DUSP1 CYP26A1 CCND1 KCNJ12 UBE3C RAD23A MSRB1 NKD2 CRIM1 ZNF710 ID3 RAB3IL1 L3MBTL2 ANK1 HABP4 RHCG TOB2 COPB1 ZCCHC24 SCARB1 UPF1 STUB1

Column: LSA-2023-01962_TableS1.xlsx-Experimental_ССRE_GWAS_eQTL-gene_name
Genes (78): EBF3 STARD3 GNAI2 RNF41 PEPD TNXB CPNE7 EIF2AK4 GRB2 CDC14B SSBP4 CLASRP NMT1 FARSA RAB44 COMP NT5C2 HABP4 ACKR5 ILRUN GDF7 KIF11 SLC25A28 B3GAT3 NDN TCEA2 SPATS2 GFER KCNJ12 CALR SPRTN NUCKS1 PBX1 H2BC11 SRP14 CNMD DDIT3 ZCCHC24 ARHGEF25 TNC CFL1 OPRL1 SCD LOXL1 SMAD1 TACC3 DHPS PGAP3 STN1 ARV1 IFRD2 ZFPM1 PCBD1 PPARD MTRFR BCAM TTC13 CHADL OSER1 RAB29 DCAKD RGS19 POFUT2 GGA3 UQCC3 OXSR1 CIAO3 LARP4 ATG101 CAMKV CCL2 MGMT SPATS1 FAM53A FBLN5 RCN1 GCC1 LAPTM4A

Column: LSA-2023-01962_TableS1.xlsx-Experimental_ССRE_GWAS_sQTL-gene_name
Genes (35): GPR157 CDKN1A AKNA CIAO3 TACC3 PGAP3 ARV1 GTF2F1 SRSF6 SPATA32 ROM1 TNFSF14 OGA PLCG2 AXIN2 GPR176 HLA-DPB1 PHF1 L3MBTL2 SLC39A7 RPL18A STX5 DCAKD TSPAN32 NMB POLR3H PDZD7 KCTD20 B3GAT3 SCUBE3 C5orf52 VPS37B YIPF3 LBHD1 MGMT

Column: LSA-2023-01962_TableS1.xlsx-Experimental_ССRE_GWAS_edQTL-Mapped_genes
Genes (48): COL27A1 OXSR1 CCND1 SMYD3 TUBB3 ABCB9 PGAP3 CCL25 PLCG2 AP3D1 PEPD NXPH4 TNFSF14 GPR35 H2BC7 NDUFA11 SLC37A4 GGT1 PITPNM2 SRP14 BCL3 ATG101 ALPK3 HOXC4 EMP2 IER2 SH3PXD2A ADAM19 OPRL1 CLYBL PHF21A CROCC2 GJD3 BCAM PLEC TBX21 WDR90 MAPK1 HOOK2 CHADL SSBP4 KLC1 HHEX PAX7 SYNGAP1 ARID3A IFRD2 CAMK2B

Column: LSA-2023-01962_TableS1.xlsx-Rename_ССRE_gnomAD-LOF-Unnamed_9
Genes (376): EVA1C DPP7 ARHGAP39 DNAH14 SPAG1 FZD8 PTGER2 FBXL6 MIB1 HS3ST3A1 PLD4 PAQR6 C8orf34 C11orf96 NELL2 DBX1 B3GNT9 FBLN7 ADAMTSL5 CES4A ASB2 KLF11 GAREM2 SLC6A11 HSPA2 ARRDC2 DUS1L JAM3 HES6 VIPR2 AMH ROBO3 PNPLA7 KCNK13 ZBTB7B HYI ABHD15 DUSP15 IRF2BP1 RARRES1 KLHL21 RXFP3 KCNV1 KIFC2 ITGA3 EFCC1 KBTBD13 FADS1 PLSCR3 EXOC3L4 TEKT4 FGF11 LRRC14B PTX3 FRZB ASGR1 CYP24A1 AVPR1A FBXO2 CHDH PLCB2 CCR10 ZNF76 PRSS21 KLHL17 KY HSD11B1L AJM1 SCT THAP3 ANKRD2 LINGO3 FGF20 AMN MAST1 CDKN2A VSTM2B GNA14 ATOH7 DNAAF3 CD1D NEFH SPAG4 TEN1 CYP2A13 CMTM8 SLC16A11 CYP26C1 S1PR5 BHLHE23 NKD2 RHPN1 RGS9BP NGFR DRD4 INSM1 SOX15 PFN3 PLXNB1 NAXD NMT2 RASSF1 ZGPAT ARMH1 AHRR PPP1CA MYORG COL27A1 SLC9A1 SPHK1 ARHGEF26 ZNF467 FZD7 TRIM7 TESK1 MAPK3 PRSS36 EML3 IRX4 GAL3ST2 CDC45 TEDC1 HS6ST2 KLF1 DYSF KCNQ1 TBC1D10C ALDH3A1 BOK TUSC1 FNDC1 HOXD1 ANKRD16 GPT GDF7 GSC2 GPR158 GPRC5C PRPH MEGF6 LAD1 MAP3K21 ARTN SLC26A8 CTU1 NKX6-3 BEND5 MRPS26 BHLHA15 MCOLN1 MCF2L CHSY3 FBXL8 CCN2 CDCP1 RHOBTB3 ADGRA2 KBTBD11 CERCAM UBAP1L MZF1 PTGER1 PANX2 HYAL1 CD34 FIZ1 RNF224 RRBP1 FREM3 FAM20A INSM2 VMO1 BRSK2 CFAP61 PACSIN2 ZNF709 SIX5 HSF4 ESPNL PLPP7 CCDC102A HS3ST6 DUSP7 CLDN23 SSTR1 LRRC26 C2CD4A ASPDH ADAMTS16 EPDR1 POU3F1 ADAMTS10 ABCG5 GPR149 MATCAP1 EHBP1L1 AEBP1 HOXB5 FOXF2 AKR7A2 PRMT6 GALR1 UBASH3A EPB41L3 SMAD6 GPR25 STAB1 DYNLT4 SLC67A1 SFRP4 LHX3 SYCE1L PTH2 RPS6KA4 GABBR1 RBCK1 TMPRSS9 RASAL3 ASCL4 GRIN2C ISL2 PLPP2 RUNX1T1 PCDH8 CSMD2 HOXD12 TRPM4 IDUA ZNF668 KIAA1614 KCNV2 PDCD7 GPR6 BTNL9 MYF5 DCST1 PPP1R3D NOXA1 ARHGEF40 NKX2-3 NKX2-6 SHB MOCS3 B3GALT6 SNED1 LAMB1 CHADL MESP2 RNF207 PROC NKX2-8 TPM1 UNC13B HAS1 HBQ1 ADGRD2 C9orf50 NTN3 NLRP6 FBRSL1 ALKBH7 SPSB3 BCL6B LAYN MNT PPM1N SEMA6C PTPRN ITGA2B MAN1A1 IL17REL ATP6V0E2 ABCC8 C10orf67 WDR97 GRM6 ZNF703 ELL RARRES2 SIGLEC15 TRIM62 LCN10 FAT2 ATP8B3 DMRT3 LRP3 SLC75A1 ARHGAP28 SKOR1 TNXB FZD1 CITED4 LTK PLEC KIFC3 KCNC2 SLC10A4 FBXL18 DLL3 KISS1R KANK3 KCNQ4 CREBZF FUT7 NOP53 NPW ATOH8 FFAR4 IKZF1 NIPAL4 TRABD2A GSTP1 HS3ST3B1 NFIX PLPP6 NAT16 ZNF672 TMEM151A AMER2 ISYNA1 ALOX15B UCKL1 TNFRSF11B UMOD GALNT17 TTC22 GAMT OBSCN DOCK6 GPR135 CHID1 BEST4 KCNT1 RCN3 TRAPPC5 SLC27A3 TRIM11 NPFFR1 A3GALT2 ANO7 GDF1 ZNF648 CYP1B1 LAMA1 PPP1R3G B3GNT6 LY6D AMIGO3 PEAR1 KLHL35 IGFBP1 OBSL1 CORO1B SLC49A3 CALHM6 ANKLE1 SNTB1 DCHS2 TNFRSF18 HDAC10 TOR4A COL7A1 MISP3 SLC27A1 LOXL1 SYNM LMTK1 GDF6 MEGF11 GCK EGR4 NTF4 FZD5 C2CD2L OTOP1 ZNF784

Column: LSA-2023-01962_TableS1.xlsx-Rename_ССRE_gnomAD-LOF-Unnamed_10
Genes (381): AHRR LAYN CYP1B1 MAST1 NMT2 GPR135 KCNQ1 GAL3ST2 PLEC GRIN2C FBXL6 DLL3 ASCL4 PLXNB1 TUSC1 LHX3 TRIM62 ADGRD2 LAMA1 NPW TRIM7 SNED1 CD1D GCK COL7A1 PPP1CA ANKRD2 RARRES2 GALNT17 SIX5 ZGPAT ALKBH7 GALR1 BEST4 AMER2 SSTR1 TRABD2A C11orf96 PCDH20 EVA1C DUS1L FGF20 PPP1R3D VMO1 NAT16 MAPK3 EFCC1 IDUA NLRP6 MATCAP1 POU3F1 FFAR4 SNTB1 CDKN2A KIFC3 GDF7 OBSL1 GPT MIB1 UMOD NKX2-8 C10orf67 OBSCN WDR97 RXFP3 CORO1B ANO7 GDF6 HES6 FAM20A IRF2BP1 LRP3 SOX15 BRSK2 UBAP1L C8orf34 SKOR1 CLDN23 KCNC2 B3GNT9 CD34 B3GALT6 ADGRA2 TPM1 INSM1 CALHM6 EPDR1 FZD5 FUT7 ADAMTS10 ZNF709 ZNF703 ELL GAMT GABBR1 DYSF ABCG5 MYORG RASAL3 CERCAM ABCC8 MAN1A1 ARMH1 ISYNA1 LY6D BTNL9 NEFH IKZF1 FZD7 IGFBP1 DCST1 LRRC26 FBXL8 COL27A1 DMRT3 PLCB2 DUSP15 NKX2-6 C9orf50 ARTN UBASH3A RUNX1T1 RARRES1 KCNK13 PRAG1 LAD1 CYP26C1 GPR158 HOXB5 MEGF6 FBXL18 RASSF1 SLC27A1 GDF1 FBLN7 C2CD2L KCNT1 PLPP6 FZD1 BCL6B ROBO3 AVPR1A GAREM2 FNDC1 SPHK1 RGS9BP DUSP7 CHDH PNPLA7 GNA14 ZBTB7B CES4A CREBZF MCOLN1 CDCP1 A3GALT2 SLC67A1 KLHL21 ADAMTSL5 MEGF11 KLHL17 ARHGEF26 SLC10A4 ABHD15 HOXD1 PTH2 NAXD STAB1 ZNF672 PTX3 ZNF467 B3GNT6 MAP3K21 SLC49A3 ZNF648 MESP2 BHLHA15 PDCD7 CCDC102A GPR25 SIGLEC15 GRM6 ADRA2B NKX6-3 KBTBD13 INSM2 TESK1 TNFRSF18 SLC9A1 ISL2 EML3 TTC22 NKX2-3 ATOH8 CYP24A1 SLC75A1 KLF1 RHPN1 FOXF2 SMAD6 NOXA1 CHID1 CITED4 DPP7 ATP8B3 ARHGAP39 PACSIN2 DBX1 GPR6 ARRDC2 PAQR6 ALOX15B CMTM8 SYCE1L PRPH DRD4 TBC1D10C FAT2 LTK EPB41L3 PLD4 HOXD12 GPRC5C HAS1 KANK3 JAM3 BEND5 EGR4 NELL2 PRSS36 RCN3 HS3ST6 KCNQ4 IL17REL RHOBTB3 FADS1 DOCK6 NFIX TEN1 CTU1 LCN10 HYAL1 NPBWR1 MYF5 SCT PRMT6 CCR10 TNXB OTOP1 TEKT4 FBXO2 KCNV2 ITGA3 DCHS2 HBQ1 AMH HS6ST2 THAP3 RPS6KA4 DNAH14 HYI UCKL1 DYNLT4 SFRP4 CCN2 SLC26A8 CYP2A13 SPSB3 ZNF668 GSTP1 RNF207 HSPA2 PTPRN TOR4A MRPS26 KISS1R FIZ1 FZD8 AKR7A2 MNT TNFRSF11B TEDC1 ASPDH CSMD2 LMTK1 RRBP1 ARHGEF40 C2CD4A PRSS21 KY PTGER2 ADAMTS16 NOP53 KLHL35 LAMB1 SPAG4 PPM1N GPR149 CHSY3 HDAC10 RBCK1 PPP1R3G MCF2L TRPM4 GSC2 KCNV1 SPAG1 BOK AMN TMPRSS9 TMEM151A TRIM11 AEBP1 NTN3 SLC16A11 AJM1 PLPP7 VIPR2 BHLHE23 TRAPPC5 LRRC14B ANKLE1 LOXL1 ZNF76 FGF11 NPFFR1 SEMA6C ATOH7 MOCS3 HSD11B1L CHADL ARHGAP28 CDC45 PROC FRZB VSTM2B PANX2 ASGR1 ITGA2B NKD2 SYNM CFAP61 ACTL10 ASB2 KIFC2 S1PR5 ANKRD16 IRX4 NGFR ATP6V0E2 UNC13B KBTBD11 EXOC3L4 SLC6A11 NTF4 HS3ST3A1 DNAAF3 PCDH8 FBRSL1 SCRT1 ARHGAP23 ZNF784 SHB HS3ST3B1 ALDH3A1 ESPNL PTGER1 EHBP1L1 SLC27A3 PLPP2 LINGO3 FREM3 HSF4 RNF224 MZF1 AMIGO3 PEAR1 PFN3 NIPAL4 KLF11 KIAA1614
